Paper: PMC9164575 (part 5 of 7)
Gene lists read by software from the paper's tables and supplementary files (Rummagene). Names were converted to human gene symbols, whatever the organism studied; row order is not kept.

Column: 13045_2022_1291_MOESM19_ESM.xlsx-Table_S7D-Unnamed_1
Genes (109): ST3GAL1, SRBD1, INPP1, VPS37C, PPP1R12A, DIMT1, H1-4, PAK1IP1, GIMAP1, PLEKHA2, COL3A1, CYB5A, DDX49, THYN1, MX2, COL1A2, MRTO4, PRPF38A, TRIM29, COL1A1, FYTTD1, PARD3, FRY, DPM1, STAT5A, ISYNA1, TLE3, NR2F6, PAAF1, EBNA1BP2, COMMD5, THOC6, ZNF512, TRAPPC9, APOBEC3G, PLPP3, COL6A3, ERBB2, SGCD, SMC5, ELN, ACYP1, GATM, ARHGDIB, HIKESHI, FBXL18, RNF14, RELB, ZNF385A, NR2C2AP, IKBKG, GPX2, CEP170, ERI3, DCAKD, GGT5, SHKBP1, MRPS11, CDC16, FBLN5, RHOB, DCTPP1, PADI3, FHIT, MMRN2, LDAH, F9, AKT2, COQ8A, QTRT2, COL6A1, VWA1, THNSL1, CDA, TNXB, SIRT5, PRKAR2B, FBXO38, COL6A2, TSPYL5, FAM120C, LUM, PARL, ASPN, APOBEC3F, FPGT, ELOA, INPP4A, REL, SZRD1, MORC2, SF3B5, LANCL2, COL21A1, HCLS1, F12, PPP1R11, TAMM41, EIF4A3, PCNT, SAFB2, MARF1, ZNF622, OGN, DCN, DHRS2, C1orf122, UPF3B, POMGNT1

Column: 13045_2022_1291_MOESM19_ESM.xlsx-Table_S7D-Characteristic_genes
Genes (123): CACUL1, TRMT11, L2HGDH, UTP3, TRMT1, ANXA3, PGM3, COCH, TTC38, VIPAS39, TOR2A, MYO5C, PLEKHA6, GDA, CMBL, HSD17B4, ATP9A, NEK7, MTM1, JAGN1, SDHA, GIGYF2, CDC40, RSF1, GUSB, NUP50, DUS3L, NAGLU, GUF1, TXNRD2, ODR4, PHKA1, SIGIRR, RUNDC1, ABCC3, LGALS4, PAPSS2, NUCKS1, FGD4, SOAT1, NUCB1, MTHFD2, SLC44A1, SLC25A22, VRK3, PCK2, EPS8L3, IAH1, INTS4, NPC2, ABCB10, KALRN, NRDE2, METTL1, VDAC3, ERP29, PSME2, UQCRH, MICU1, TTC4, MRFAP1, PDZD8, MPDU1, CLMN, ABHD10, SLC25A20, FIS1, CSTF2T, SLC25A1, SIRT3, CPS1, IGF2BP1, TJP3, COG2, ACADVL, GPAT4, PNPLA2, SULT1E1, GTPBP10, HSD17B7, DOCK4, MISP, COXFA4L3, FCGBP, RAB32, ASAP2, ENPP4, ATG13, WASHC3, GHDC, MUC5AC, NDUFB5, DMXL1, CAMP, C1GALT1, VIL1, CNNM3, HDHD3, GPD1, RHPN2, SPINK1, CTSA, ARMC1, SNX8, MLPH, DNPH1, PTPMT1, FIBP, SLC7A5, PIK3AP1, DDX3Y, OVCA2, FES, RINT1, FCGRT, MAN2A1, LPIN2, GALNT3, STX7, CHCHD3, SHANK2, AGMAT, MGST3

Column: 13045_2022_1291_MOESM19_ESM.xlsx-Table_S7D-Unnamed_3
Genes (113): SLC3A2, ANTXR2, SLC7A5, CTNNB1, SCEL, ATG9A, RPS27, TTC39B, CALML3, KRT73, KRT78, CYB5R2, LRP10, MTSS1, DOCK4, KRT23, KDM3A, STON2, KRT15, DSG1, DSG3, ELP5, NUDT1, DUOX1, PLEK2, SULT2B1, HSPA4L, FABP5, TGM1, S100A7, KRT16, KRT79, OSBPL3, RAB34, AHNAK2, FSCN1, COL17A1, RWDD4, EFNB1, THG1L, SLC12A9, SFN, ABCB6, CLPTM1L, MICAL3, IFRD2, KRT76, RAB38, PKP1, KRT14, SERPINB3, KRT6B, KRT6A, GPC1, LYPD3, DSC3, COL7A1, KRT17, CPS1, CA9, YKT6, LGALSL, MEAK7, RTKN, SERPINB2, UBE2H, DSP, SLC2A1, VSNL1, S100A14, PTDSS2, LDLR, SCYL2, CERS3, GPHN, CYP2S1, IRS1, CDH3, S100A2, KRT2, S100A16, IGF2BP2, MSMO1, DSC2, JUP, DHRS9, LAD1, GBP6, COMMD2, COMMD3, SACK1G, FERMT1, SACK1H, DVL2, GID8, SERPINB4, RALGAPA1, SOWAHC, SACK1A, SPRR1A, KRT5, PGLYRP1, NXN, BRD9, FBXO7, FBXO30, GIGYF2, PKP3, P4HA2, KRT3, PLD1, SERPINB13, LDHA

Column: 13045_2022_1291_MOESM19_ESM.xlsx-Table_S7D-Unnamed_4
Genes (347): GFOD2, AHCYL1, CD59, APOC2, MAPRE1, CAPG, SNF8, ACTG1, ABHD4, C6orf132, NDUFS7, PGM2, UFL1, BPGM, QDPR, APOA2, CTSB, EMC8, TMSB4X, FHL2, NMRAL1, ACSF2, TSLIG3A, CAPNS1, PLXNB1, SEC62, DLG1, OCLN, PFDN1, PTBP2, CHMP4A, IQGAP2, RHOT2, CHMP1A, FHL3, PALMD, GNB4, CD5L, MYH14, NIBAN2, DDAH2, ANO6, GDPD1, TMEM87A, ARHGAP10, MCRIP1, EML1, ASAH1, TMEM41A, AGA, WDR82, RARRES1, BLOC1S2, LSM6, EEA1, C1orf198, PDLIM5, NAALADL2, RPL34, SKIC3, ZGPAT, MOB2, UPK1A, SNTB1, PCYOX1, WNT2B, NT5DC3, SAE1, GFPT2, TMEM33, ATG16L1, TRAPPC4, GOLGA3, CD9, AKR1A1, PMM2, DNAJC3, GDPD3, SNX9, SNRPC, PPOX, LAMP1, PARD6B, SLC17A5, RHOA, HDGF, SPTAN1, REEP5, UPK2, COMP, EVPL, PPM1A, TUBB4B, SARNP, ACP1, PRPH, SLC12A2, PNPLA8, TBC1D9, C1orf226, BICDL2, TALDO1, ECHDC2, ABLIM3, INPP4B, MACF1, CLTA, MTMR9, TMEM51, COPZ1, RAB20, GNAQ, SMS, DAB2, COL1A1, CTSC, MBOAT7, SCARB2, LPP, CAVIN2, HACE1, GMPPB, EWSR1, C1orf116, CTSA, COPB2, FBN2, ACOT9, ANGPTL2, TFG, PCDH1, ZRANB2, CIAO1, HEBP1, SEC16A, AAK1, AKAP12, COXFA4L3, RDH13, SLC30A7, HDGFL3, RAB4B, FARP1, MACROD1, MUC1, DCAF7, CSRP2, CERS2, RHPN2, NDUFV3, KLC4, CAPS, AFDN, TUFT1, BPNT1, RAD50, AKTIP, FGD3, KRT18, ESYT2, WAC, IER3IP1, TCAF2, ZNF185, GOLM2, HTT, ARSD, PAFAH1B3, ANTXR1, GLOD4, MINDY1, CGN, KIF5C, CAST, ZFYVE19, PPP1R2, CDS1, CHMP2A, HTATSF1, DNAJA4, PSAP, ARPC5, TMED4, LTA4H, GOLGB1, ADD1, TNS2, PNKP, SCIN, SIAE, NCBP2, SNAP23, DPYSL2, UBASH3B, PTPN11, STBD1, PDAP1, CCDC50, RPL37A, USP19, TMUB1, CTSS, NQO2, LMAN1, ENDOD1, MRPL53, MAGI1, SPINT2, SUMO1, SH2D4A, PTPRF, TRAFD1, PM20D2, FNDC3B, SEC13, VAMP8, AMDHD2, CD55, SEC31A, GIGYF1, S100A13, SLK, CRABP2, SPTBN1, EPN2, HEBP2, AOC3, SPART, POTEI, CAMK2D, HSPB8, YIPF5, HAGH, SH3BGRL2, TJP1, EIF3L, TOM1L2, ACSL1, TES, GDF15, ANXA9, EPB41L4B, GRHPR, UGGT2, VPS26B, PLPP6, TMTC3, TOR1AIP2, ELMOD2, MCEE, LEMD2, COA3, EIF1AD, ARFIP1, EHF, TATDN1, MFAP2, PRKAR2A, LMO7, CYB5R1, UFD1, TIMP3, WLS, ACAD10, GPRC5A, QSOX1, NR2F2, NEDD4L, ANXA3, LIMCH1, AVL9, SRSF6, SNCG, YAP1, EPN1, SCP2, MECP2, ETHE1, NAGA, UBE2V2, ASS1, IST1, KLC1, UBXN6, DRG2, NOS1AP, GAN, VAT1, STX7, GNS, VWA5A, AK3, CAPN2, TMOD2, PSMB6, SHOC2, DLGAP4, PPL, TBCB, TACC1, CALU, HOOK3, DERL2, VGLL1, MTFR1, CDKN2AIP, SPINT1, SH3PXD2B, SORBS2, SCAMP2, MXRA7, MTA2, RENBP, TMEM160, PLSCR3, STS, DHRS4, HNRNPUL1, NECTIN4, SLTM, POLR2E, NEK7, ELOB, PLEKHJ1, AHNAK, DCTN3, DTNBP1, RUNX2, EPS8L1, EFHD1, RPS27L, ATL1, MICALL1, CTTNBP2NL, APOA4, CAVIN3, ISCU, TMEM263, RCN1, SUN1, CASP3, GPNMB, MAGED2, ATP13A1, SLC44A2, SRI, OTULIN

Column: 13045_2022_1291_MOESM15_ESM.xlsx-Table_S3A-Phosphoproteins_used_for_PCA_analysis
Caption: and MNUs at all three omics levels (Additional file 4: Fig. S4A–C; Additional file **15**)  Additional file 15. Table S3: Differentially expressed mRNAs, proteins, and phosphoproteins between tumors and MNUs. Related to Figure 3, Additional file 3: Fig. S3. A. Lists of mRNAs, proteins, and phosphoproteins used for principal component analysis (PCA). B. Lists of differentially expressed mRNAs, proteins and phosphoproteins (Wilcoxon rank-sum test, FDR < 0.01, Tumors/MNUs ratio > 2 or < 1/2) in tumors and MNUs. C. A list of genes with significant patient survival difference on both protein and mRNA level. D. A list of candidate target genes of UC
Genes (1657): CLINT1, HNRNPK, FKBP15, MIOS, NBEAL2, PGRMC1, SLK, HSPA8, C12orf43, LRRC41, SRCAP, SYNJ1, SF3B1, CETN2, ARHGEF17, EIF4G2, GRAP2, CCDC50, DHX16, MECP2, RPTOR, PTPN3, RLIM, SRF, TP53, ZYX, NFATC2, TAF12, PRPF3, PPP1R37, MAP3K3, EMD, ESS2, PPIP5K1, RNF20, LRCH4, PRAG1, HCFC1, BIVM-ERCC5, ABL2, KRT20, PIK3C2B, AGAP3, ABI1, PDS5A, PPA2, XPC, CD2AP, KIAA1217, MPST, FAM91A1, OSBPL9, MKI67, ARHGAP1, ARHGEF7, AHCTF1, CPSF7, BCR, FLII, SAMD1, KRT17, GPATCH8, BCL9L, EP400, PCYT1A, CAVIN3, TNXB, SSH3, HDAC1, DAB2IP, AKAP17A, SRSF2, RTKN, SRFBP1, EML1, NOP58, CBFB, TBC1D22A, MGMT, CAMKK2, ULK1, VAV2, CHP1, CTTN, COPA, WDR4, HELZ, DYRK2, MYCBP2, ACLY, PKP2, ZFP36L1, PSMB10, RGS3, HSPA12B, TLE3, G3BP2, NFX1, CBX1, UBE2O, RAB12, SRSF10, TACC2, POLR2A, N4BP1, PTOV1, H1-4, PIAS1, ARFGAP1, NUCB1, REXO4, IKZF5, DDX47, SMARCA4, NCAPH2, SRRT, LARP1B, ZC3H18, CCNT2, THRAP3, SYNPO, HNRNPUL1, FAF1, MARK3, PGM5, MARCKS, PRKAA1, BMS1, MICAL1, DOCK6, PHIP, GTF2F1, DTX3L, GNG12, NCK1, CAMK2D, PKP3, PRAM1, NDRG3, ABLIM2, LMNB1, GNAS, NOLC1, ARGLU1, CASC3, ZNF362, PPP1R13L, GGA3, NEDD4L, PSMA3, MICALL1, NUP107, SYTL2, STK24, H2BC18, IQSEC1, MYLK, CHAMP1, UBAP2L, CDC42EP1, FUBP1, EPS15L1, ANKIB1, KLC3, KDM3B, PPP1R2, DCP1A, SPINDOC, PLEKHA6, PHKB, PTS, SSR3, KRT18, PDHA1, TGFB1I1, INPP4B, WEE1, ZNF318, ERBIN, PI4K2A, GRHL2, CAMSAP1, TPD52L2, REEP4, PPIG, CHMP2B, LIG1, EEF1A1, MIA2, KRT7, TRIP12, VPS13D, NECTIN4, CENPC, ZFYVE19, S100P, ZFYVE26, RERE, PXN, ARK2N, H3C14, H1-3, CC2D1A, KIAA1671, ZMYM3, RSL1D1, CHD1, AHNAK2, ATP13A1, SCAF1, TXLNA, CLASRP, PARP10, NCBP1, TRIO, TPR, MVD, PPP1R10, TERF1, APBB1IP, SERBP1, PEX14, LIG3, FHOD1, CENPA, STUB1, POLD3, ZC3HC1, SMARCA5, NRBP1, ARFGEF1, AKAP12, PTK2, CRYBG3, IRAG1, DKC1, JUNB, RIF1, TEAD3, ITSN2, SPTB, PPHLN1, PCNP, RBL2, FOXK1, NUP98, RBBP8NL, PRKD2, SRC, MAX, ADD1, CLIP1, TUBB4B, DCAF5, REPS1, ANK1, ZSWIM8, ATP2B1, KAT6A, LIMD1, AFDN, TAF6, PML, VIRMA, NCOA2, PNKP, ZKSCAN1, BCLAF3, PDLIM1, SEC62, SHROOM2, CCDC6, PPL, MAP3K4, AJUBA, CEP170B, CCNY, USP7, SCRIB, EPN1, SLITRK6, TPM2, PPP1R12A, KRT5, AFAP1, PPP1R14A, CASK, EIF2AK4, PSMA5, EIF4B, TMEM40, SAFB2, GATA3, FLCN, CCAR1, TUBB, STK39, PEAK1, NUP133, CCZ1, JPH1, TBC1D15, RPS27, DOCK7, RPS13, ACIN1, SIK3, PLA2G4A, CLTC, SH3KBP1, SETD1A, SPECC1, PSD4, ALKBH5, NES, ARF3, SP110, OCIAD1, INTS12, CCDC61, PRKAR1A, CNOT2, TERF2IP, UFD1, FNBP1L, NUCLEOLIN, MINDY1, SMARCC2, FLNC, COBLL1, DBN1, PLXDC2, ATG2B, PDAP1, SZRD1, PRPF38B, RAI14, SORBS1, PJA1, HBP1, MBOAT7, USP15, HMG20A, UBAC1, DIDO1, PDLIM7, TMEM245, CADPS2, SPECC1L, SHC1, FLNB, HCAR3, OFD1, EFHD2, NOC2L, BICRA, EDC3, ANKS1A, TOX4, SHANK3, GOLM1, WBP11, CLASP1, ZFR, FAM120A, CALU, TNIK, SAP130, ILF3, TC2N, ADNP, PRRC2A, KRT19, SH3PXD2A, C1orf116, YTHDC2, PALLD, PBX2, SHROOM1, YBX3, CDC42BPB, RIN1, MAP3K20, NF1, HSPH1, PHF6, ZFPM1, LARP1, WWTR1, KTN1, BCL10, EAF1, MYO9B, OSBP, COPE, MAP2K7, BAZ1A, NCCRP1, TSLIG2, WDR55, SASH1, PHKA2, HARS2, DFFA, PGM2L1, NCF2, SNW1, NUP214, PRDM2, PIK3C2A, RPS27A, WDR44, POF1B, TOPORS, SNAPIN, MSL3, EPN2, PRPSAP1, C1orf226, ZNF185, BAD, PCF11, PYGO2, CCM2, PRKRA, CLK3, TLN2, KRT6A, ATXN2, RAPH1, ESYT2, NASP, JMJD1C, MACROH2A2, MYH9, TAB3, CLCC1, POU2F1, TIAM1, TBC1D2B, SLC14A1, ZHX2, BAZ1B, ZNF687, TNRC18, CENPB, HDAC4, GTF3C1, STK3, SRP72, DDX3X, DNMT1, TEP1, EPS8, MFF, PAPOLA, OGFR, RASAL3, SIGIRR, THUMPD1, BPTF, SLC12A7, WNK1, BAG6, ATRIP, GNG10, C11orf58, MAP3K2, ZBTB21, CTNNB1, RGL2, CCDC86, CD2BP2, ELK3, PAXX, CAMSAP3, PHACTR2, ATXN2L, H1-2, VCPIP1, CWC22, POLR1F, ARHGAP35, ITPKB, MATR3, SAMD4A, DTD1, KRR1, ATXN1L, PHF12, TCOF1, TTC28, LPAR3, TAGLN2, CTNNA1, TAOK3, RIPK3, SNTB2, TBC1D5, UTP18, ZC3H11A, KDM2B, JPH2, PDLIM4, STMN1, PDE4D, TNS1, PAK1, AP3D1, ATRX, PRKAR2A, LMNA, PABIR1, TDRD7, IARS1, LCOR, MAPT, DPM1, TMEM201, OSBPL7, FOSL2, PRPF40A, H1-10, MEF2D, NOP2, RHBDF2, SP100, CUL4A, RPS26, TJP3, CAVIN2, SPAST, DPF2, ABCF1, SRSF6, UBR5, TP63, RAB11FIP1, ENSA, RANBP3, MEF2A, TTC33, SMG9, MTCL1, CRACDL, HMGN3, DNM1L, ACTG2, CRTC3, MID1, MRGBP, SLC66A2, NSUN2, NME1, EP300, SSB, RMDN3, EMSY, RBM23, GATAD2A, COL3A1, WDR77, DGCR8, MPZL1, ARID5B, PRPF38A, CCNL1, SRSF8, RBM34, PSMD2, PKN2, MYO5A, NAV1, RBM33, STIM2, EIF3A, SPTBN1, HP1BP3, ADD3, ANKRD17, RNF126, BASP1, CTIF, SSH2, TOM1, HERC1, MTOR, PAK4, SYNJ2, TRPT1, CDS2, CTNND1, EPHA2, XRN2, SIRT6, GAPVD1, RRP8, HNRNPC, UBE2J1, ASAP1, APOL1, MTMR6, PTPN23, CHD4, SNX17, MCM2, DDB2, SERPINC1, NIPAL4, PCK2, ZNF326, SPEN, DAB2, MAP3K1, FILIP1L, LEO1, HDAC2, MICAL3, KRT13, SGTA, NECTIN1, RPL4, KIAA0930, NHSL3, SCAP, TRIP11, CDC42EP4, BNIP3L, AKAP1, GRHL1, ITGB4, KLF3, RBM10, SUB1, RPS3, HYCC2, CDK11B, IFI16, UBXN1, CCNL2, PLEKHG3, WDR20, RHBDF1, NFIC, YEATS2, TRIM2, PBXIP1, SACK1G, DCAF10, ACACA, C19orf33, HECTD4, RALBP1, HNRNPA3, SYNM, HNRNPL, PEX1, DSP, SYTL3, RANBP2, PKM, FCHO2, RRBP1, SVIL, CNOT12, PRKCB, CAMK2G, GRIP1, SPATS2L, NHSL1, MAP3K7, RAD23B, HNRNPH1, SAMHD1, DOCK11, FRMD6, FAM53B, TOP2B, THOC5, PGRMC2, CALD1, SUMO1, YRDC, GIGYF2, INCENP, SORBS2, ZNRF2, LRATD2, ZNF106, TBX3, ARAF, TAOK1, INPP5D, CDK17, PALM3, ZNF516, RBM12B, PPP1R9B, HNRNPM, PPP1R18, MLLT10, ATF2, TP53BP1, SCAF8, TMEM163, LRWD1, ACAP2, C1orf35, GREM1, PNISR, MAP1B, ZC3H13, KIF21A, VPS26B, EPS8L2, TRIM29, MORC3, MOB1B, ETV3, CANX, DDX17, INF2, ATN1, VIM, ATP2A2, BNIP2, AFF4, MAP1S, ARMC10, PRCC, POGZ, NFIB, NCOA5, TFAP4, GMIP, ACTA2, PANK2, RPS6KA1, CHFR, GPALPP1, HSF1, ABLIM1, KSR1, MTA2, WIPF2, PLEKHA7, MEX3D, ARHGAP45, NOL4L, PHC3, SELPLG, EVPL, DYNC1H1, PRPSAP2, HID1, EPRS1, DCAF8, GLYR1, FOXK2, C11orf96, EIF4G1, SOWAHB, NUP50, PARD3, SYNRG, PRRC2B, SIRT1, PNN, SH3BP2, RBM4, FAM110C, NCOR1, SMARCA2, RIPOR1, DSG2, MYO9A, FRY, SEC16A, EPS8L1, GAPDH, BLTP1, CDC42BPG, FAM117B, DNAJC2, CHD8, DDX23, PAPOLG, HNRNPA2B1, TBC1D10B, MYOF, UBR4, SYMPK, NUMA1, SIRT2, RRP1B, HBB, SLC4A7, LRRFIP1, FAAP100, SYTL1, MAP4, FASN, RPP25, LARP4B, CLK2, DEK, IRF2BPL, RBM7, ALB, CBX8, ERRFI1, MYEF2, HNRNPD, BRD3, BAG3, MYO18A, SPAG1, CHLSN, RBM39, EHD2, MAPK8IP3, SURF6, VASP, PPP1R3D, LIMCH1, TMEM176B, PDLIM2, TCEAL1, MCRIP1, PROSER2, CAP1, TRIM11, SRSF11, SRPK1, TCEAL4, RAB11FIP5, VCL, CEP170, GIGYF1, PTBP1, BOD1L1, DPYSL3, IRS1, PTMA, TP53BP2, STT3B, RPS20, ANP32B, MTFR1L, BAZ2A, MICALL2, KLC4, CLN6, HDGFL2, TOP2A, PHLDB2, ARHGAP23, PTPRC, EPS15, REPS2, NAGK, AAK1, TTC7B, BUD13, PLEC, MOV10, ARHGEF6, PPAN-P2RY11, PUM1, BCL11B, KLC2, ABI2, SMC4, NSFL1C, BRD1, MVP, SRRM1, PSD3, H4C1, DENND4C, NHERF1, TLN1, C9orf78, NDRG1, EEF2, PGM3, MECOM, ARID4B, PRPF40B, RFTN1, RNPEP, ICE1, ARID1A, MTCL2, GOLIM4, ESF1, CNNM4, CUL4B, RPS8, RAPGEF1, L3MBTL3, DMTN, IMPDH2, MYBBP1A, VSIG2, LYST, RPRD1B, MIDEAS, PEA15, IRF6, PBDC1, ALG3, PLCH2, MYH14, MYH11, EIF2B5, SCAF11, YLPM1, NAP1L4, LMOD1, NUP35, STBD1, BCL7C, NELFA, TNS2, CDKN2AIP, HDLBP, EIF3C, ATAD2, PBRM1, HDGF, MAP7D1, IRF2BP1, SPTAN1, ATP7A, PRP4K, GORASP2, NDE1, JPT1, PTDSS2, PHACTR4, CACTIN, SUGT1, FBN1, CHAF1A, MARF1, ZRANB2, CHAF1B, KIF1C, MED1, RSRC2, NUP155, TOMM70, NFRKB, MRTFA, RB1, DCP1B, AHNAK, PROSER1, EPB41L2, RABGEF1, EML4, SRCIN1, DDA1, RALGPS2, ACBD5, COL1A1, SPAG9, LASP1, IRS2, ANKLE2, AP1M2, CSTF2, TRAFD1, SRRM2, NFIX, HSPB1, DMXL1, LARP4, MTUS1, ARHGAP12, HS1BP3, PWP1, MAP7, BIN2, TMEM115, PPP1R11, FAM53C, NIPBL, API5, EIF3B, IRAG2, CDK10, TRIM3, DOCK9, PFKP, PLEKHO2, MPRIP, ADAM9, RBFOX2, OSBPL3, HTATSF1, TMSB4X, MAP4K5, ATF7IP, RALY, XRCC1, TEX2, BCAR3, BIN1, CDK7, FRMD8, HNRNPH2, KANK1, SRSF9, STAU2, TFIP11, DHX8, WRNIP1, NEURL4, CLIP2, TNS3, BOP1, TCF20, RETREG3, PARVA, RBM25, NEK1, PLEKHA2, LDHA, SETD2, DGAT1, MAPRE3, MIEF1, AKNA, TMEM94, TRRAP, SMARCC1, CIC, DOCK1, PGM2, TUBA1C, CGN, RASIP1, SH2D4A, CD248, COL1A2, SHARPIN, SFPQ, PELP1, OPTN, ERF, RAF1, SART3, EIF4A3, MYO1C, UPK3A, PRRG4, CAMSAP2, MCM3, CD44, MCM4, STK11IP, CAAP1, ITSN1, AAAS, RANBP10, EVL, NUP153, NELFE, SEC31A, DCLK1, DDX51, SF3A1, USP10, TJAP1, BRAF, NDRG2, RBM6, DES, AGFG1, STOML2, SLC9A1, GPS1, GTF3C2, CWF19L2, PHF2, ARFGEF3, SAAL1, SKP1, TOMM34, LAMTOR1, TMX1, RNF169, STIM1, ADAM17, PPFIA1, TP53I11, BRD4, ZMYM2, SNIP1, ELF1, RCSD1, VAPB, ACTG1, BAP1, SLC4A1AP, SIPA1L2, ZNF446, HSPB6, AHSG, PACS1, PRKAR2B, SSBP4, TJP2, MAP2, CSTF2T, H2BC3, GYS1, RPL29, MTA1, RPRD2, SLC4A1, ARHGEF12, DYNC1LI1, THOC2, CDCA5, RBM26, PPIP5K2, CCDC9B, TRUB1, ARFGAP2, HIVEP2, LMNB2, PCBP2, DBNL, HSP90AA1, CSNK1D, LRBA, MLF2, NUFIP2, SLC39A7, CLIC6, MARCKSL1, BLOC1S3, PHF8, ZNF638, MON1B, EEIG1, PSMD1, BCKDHA, SLTM, RALGAPA2, SPRR1A, ARHGAP5, WDR26, SRSF7, SSRP1, ATF7, SNRNP70, AKAP11, HABP4, PRKCD, AIFM1, SRSF4, PI4KA, FRYL, GBF1, NMT1, MBD1, RBMX2, RELCH, ERMP1, PGAM1, DLG5, SOS1, PSEN2, FNDC3B, EPPK1, UBE4B, SASH3, RPUSD2, RBBP8, GNL1, AGAP1, GPSM3, EIF2B4, PHF3, DYNC1LI2, PDCD4, ZDHHC5, PACS2, TMEM51, PPP4R2, SIPA1L3, RAB3GAP1, TJP1, LMTK2, TNS4, CLN3, EHBP1L1, TMF1, PDXDC1, CAVIN1, CAST, SUN2, SH2D3A, TRIM33, SACK1B, LUZP1, TCEA1, FYTTD1, CARHSP1, TLE4, CDK12, PRKAB1, EIF4ENIF1, TUBA1A, NSUN5, TREX1, PIEZO1, PCM1, INPPL1, GATAD2B, CLSPN, PDLIM5, PARP4, GLCCI1, SNRNP200, KRT14, BBX, TRA2B, ZHX3, RNPS1, DDX21, HECTD1, RPL24, IRF2BP2, KAT7, WDR33, SYNPO2, CFL1, MTMR1, PHLDB1, RCC1, CTPS2, LATS1, EXOSC9, FRMD4A, ZC3H14, BABAM1, ZMYND8, CRACD, CHD3, ARHGEF2, KLC1, PRKD1, ALDOA, USP36, PTPN14, TSC22D4, YAP1, INTS1, NUCKS1, SART1, MDC1, EI24, FNBP4, TPI1, SAMD4B, PATL1, MED26, KIF26B, RPS10, ZNF217, SYAP1, ZNF316, GOLGA4, TFPT, CPNE3, TRIM24, PI4KB, DENND4B, KMT2A, PPP1CB, DENND4A, CRYBG2, TRIM28, CROCC, BCLAF1, U2AF2, HBA2, PPFIBP2, RAI1, SOWAHC, NADK, NRDC, RALGAPA1, NCOA6, CTPS1, RPL18A, ANLN, KHSRP, RAVER1, TLK2, WIZ, SGPP1, OSBPL8, NCKIPSD, MLLT1, CIAPIN1, OTUD5, BCKDK, S100A9, KIDINS220, FNIP1, PPP1R7, PPFIBP1, ESYT1, SRSF3, FXR1, PPP2R5D, VPS4B, EPB41L1, ANK3, RBM12, NFKB1, SLAIN2, EFS, PATJ, SH3BP1, COL4A2, TSC2, GRK2, EIF2A, RNF31, KHDRBS1, MACROH2A1, ZNF512B, RBM14, ANKRD27, PKP1, MCC, CTTNBP2NL, USP40, YBX1, HMGA1, ALAD, CBY1, ASMTL, MTMR3, BNIPL, SIPA1L1, ZC3H4, RREB1, SYNE1, WDR13, PCIF1, DYRK1A, PARN, MTDH, PPP1R12B, CLTA, BRF1, SIN3A, U2SURP, RBBP6, AKAP13, LBR, PRRC2C, OSBPL11, S100A11, CSTF3, SMTN, CDK13, ARHGAP32, ENO1, DNTTIP2, USP24, C6orf132, ITPRID2, HDAC7, PACSIN3, MAST2, AKT1S1, TCF12, SPTY2D1, AFTPH, PSMD11, TRA2A, LARP7, FLNA, LYSMD2, MCMBP, COIL, MOCS3, TANK, TCEAL3, AMPD2, TBC1D4, HEXIM2, MARK2, RPS6KA3, NFIA, ARHGEF40, NEXN, SNX27, TBC1D24, LMO7, WAC, BCL2L13, HIRIP3, RBM15, ZFHX3, LAD1, PWWP2B, PTPN13, SAFB, KANK3, ARL6IP4, KIF13B, ZNF740, DOCK8, CHERP, ABLIM3, DIP2B, PTDSS1, OTUD4, EIF5B, METTL3, SETX, ZNF609, STX7, TBX2, FIP1L1, CCDC88A, HUWE1, IL16, HTT, MORC2, RBM17, PALM2AKAP2, FMNL1, EEF1G, SF1, POM121, ARHGEF11, EIF4G3, RPS6KA4, SRPK2, SRSF1, TGOLN2, CXADR, NUP88, ASPSCR1, ZNF768, LSR, ADCY6, GPI, KANSL1, BICD2, CAD, PUM2, SUDS3, SLC38A1, NPM1, CCDC88C, IQGAP1, STK10, ABCC1, EML3, ZBTB7A, PLCB3, FOXA1, GRB7, RALGAPB, SUPT5H, PLEKHA5, ACSS2, ZMYM4, H1-5, EIF4EBP1, KNG1, NOP56, PCBP1, AKT1, MAP4K4, ARHGEF16, GDI2, MISP, NAB2, YTHDC1, KDM2A, DENND1A, TANC2, KCTD12, SIK2, CDK18, BRAT1, RAD23A, TNC, CTNNBL1, BICDL2, TBC1D9B, JUND, MINK1, RBMX, LYAR, CLASP2, HSP90AB1, SORBS3, EEF1D, RBM15B, PSIP1, SELENON, PRR12, MACF1, MPLKIP, TOR1AIP1, C2CD5, TMC7, ACSL5, FBL, SENP7, SIPA1, LCP1, MEN1, ZNF148, BAIAP2, RBMXL1, MSH6, LIMA1, LSP1, IKBKB, PPP1CA, CDK3, FARP1, TRIP10, SQSTM1, NKTR, GSK3A, POLE4, POLR1D, GOLGA3, BCL3, MEPCE, SCFD1, TASOR2, UGDH, VGLL4, PPP1R13B, SACK1H, ZFC3H1, FLI1, PTPN12, SLC20A2, PPARG, CRIP2, GSK3B, TRPM4, CDC20, LIN52, JCAD, COL17A1, SLC4A2, DENR, TALDO1, TBC1D1, VCAN, TRAPPC12, COPB2, ADAR, DSTN, ANXA2, NBN, CARMIL1, ZFP91, PTGES3, SF3B2, SET, PABIR2, ADSL, SCAMP2, ARHGAP17, ITPR3, FNBP1, SMARCAD1, ARID1B, STRIP1, CTDP1, NMNAT1, RUBCN, NCOR2, HNRNPA1, PFKFB3, NACA, ARFGEF2, SLC16A1, PHF14, GTF2I, USP39, KDM5A, F11R, WDR59, CBX3, WDR43, UIMC1, CCNK, DDX42, PURB, PHRF1, HMGN1, USP8, USP6NL, UBAP1, WAPL, NEK9, LZTS2, IWS1, TRIM56, HNRNPUL2, MAST4, EPB41, PFKFB2, SRSF5, FAM117A, RUNX1, DLC1, RSF1, HNRNPU, RB1CC1, NME1-NME2, PKP4, KBTBD11, SEC63, YES1, RPS3A, BAIAP2L1, ZNF652, KANK2, BRAP, RECQL5, CASKIN2, KRT8, PPP1R12C, ZRSR2, ZC3HAV1, TRIM25, ZCCHC8, PEBP1, PDS5B, ETV6, LSM14A, PAN3, NUP188, TMPO, CCDC9

Column: 13045_2022_1291_MOESM15_ESM.xlsx-Table_S3B-Proteome
Genes (182): UGT1A6, LRG1, CDC50B, ALDH1L1, COL14A1, CAPN5, OLFM4, COL1A1, CAT, ORM1, ENTPD5, NDUFS6, MBLAC2, ACOT11, ENTPD3, CXADR, DSG1, FAM169A, MAOA, OGN, PCBD2, EPB42, ADD1, NDUFS4, PTGR1, BDH2, NDUFA7, DUOX1, CD59, UPK3A, ABCC4, HDGFL3, CRYM, OTULINL, ORM2, ALDH4A1, ITGA8, SLC14A1, ALOX5, CRYZ, UPK1B, HP, APOA2, DDB2, TRIM14, KRT10, SORL1, UPK2, PIP, SHROOM1, ALDH1L2, CAVIN3, KRT78, ANK1, VMAC, C8B, RPS27L, BICDL2, JCHAIN, SOD3, CAVIN2, OLFML3, ASS1, DPT, PLD2, PHYHD1, DMTN, CHP2, DSC1, OLFML1, SPTB, CAPNS2, DMAC2L, MLPH, HBD, CROCC, MAB21L4, CPQ, ACSM3, AASS, CLYBL, KRT77, PRXL2B, PCCA, ADH1B, CPA3, DHRS2, SH2D4A, TNXB, SLC44A3, SNCA, KRT2, FGG, PPP1R1B, EMILIN1, HSPA12A, DUOX2, TTC22, KRT9, KRT13, PYROXD2, TMEM119, PPBP, HBG2, CLINT1, SYK, DAPL1, SLC4A1, KBTBD11, ABCA8, HAAO, SLC44A1, ITIH5, LPCAT4, UPK3BL1, COL4A6, KRT1, MYO18A, BCAS1, IRAG2, TRIOBP, CAVIN1, PCCB, SLC44A2, PLA2G4A, CA1, HBB, PKP4, KLKB1, DHRS1, DGLUCY, SYTL2, NDUFS7, TLR3, TRIM22, NDUFS5, COL16A1, COX6C, FLG2, SPON1, ASPA, VWA5A, VILL, SERPIND1, SRGAP3, HRNR, EPHX2, DYM, ARG1, SERPINB12, DCN, DHRS4, ALDH1A2, KPRP, HPGD, ENPP6, MECP2, NDUFB11, CD47, COL1A2, HSD17B8, SERPINF2, SPTA1, ABLIM1, TMOD1, SLC25A20, FGGY, FIBP, SH2D3A, PRKAR2B, APOBR, UPK1A, TRPA1, VAMP8, COL6A5, ABCB1, RPL35, FARP2, PTER, FRK, GPX2, ECHDC2
